Source: Rummagene, which extracts columns of genes from supplementary tables. Genes are given as human symbols even where the study used another organism, and not in the table's order.

Genes (40): ADD2, APOE, C1QTNF2, CACNA1C, CCNA1, CCNE2, CDC25A, CDT1, CENPM, CES1, CLDN4, DMC1, E2F2, EBF2, ENTPD1, FAM111B, FPR3, GINS2, HR, IFITM10, INMT, ITGA11, KCNT2, KY, LRRIQ1, MFAP4, NTF4, OR51E2, ORC1, PKMYT1, POLQ, RAD51AP1, RAD54L, SOD3, SYTL5, TCIM, TG, TMEM8B, ZNF367, ZNF704
Column: 41598_2022_Article_10258.nxml--Gene_symbol
Caption: and a substantial number of genes were significantly upregulated or downregulated (Fig. 1C, Table **2**)  (1) The top 20 upregulated Genes in the CAM group, (2) The top 20 downregulated Genes in the CAM groupINMTC8orf4FPR3HRENTPD1KYTGSYTL5NTF4IFITM10OR51E2KCNT2MFAP4SOD3LINC00950ITGA11APOECACNA1CCES1ZNF704ADD2DMC1E2F2EBF2FAM111BORC1CLDN4ZNF367PKMYT1CCNE2C1QTNF2POLQGINS2RAD54LCDT1LRRIQ1CDC25ACCNA1RAD51AP1CENPM

Paper: PMC9021264
